Paper: PMC12472032
Source: Rummagene, which extracts columns of genes from supplementary tables. Genes are given as human symbols even where the study used another organism, and not in the table's order.

Column: microorganisms-13-02074.nxml-Table_5-Genes
Genes (5): PNPLA2 FAS SLC2A4 LIPE LPL
